Gene lists read by software from the paper's tables and supplementary files (Rummagene). Names were converted to human gene symbols, whatever the organism studied; row order is not kept.

Genes (6): FASLG, HSP90AA1, IPMK, LEF1, FLT3, SLC39A7
Column: 12967_2022_3535_MOESM3_ESM.docx-0-Id
Caption: Based on univariate Cox regression, we selected 4**3**  Additional file 3: Table S3. Results of multivariate regression analysis of all 43 NRG genes

Genes (9): HSP90AA1, CD274, SLC39A7, FLT3, IPMK, FCER2, ARG1, CCR7, LEF1
Column: 12967_2022_3535_MOESM1_ESM.docx-0-mRNAs
Caption: USA. The extracted RNA was then reverse-transcribed into complementary DNA (cDNA) with HiScript II **1**  Additional file 1: Table S1. Primer sequences for mRNAs

Genes (43): PLK1, HSP90AA1, TRAF2, MPG, SIRT3, TSC1, AXL, TRIM11, ZBP1, ITPK1, HAT1, FLT3, MYC, BACH2, SIRT2, MAPK8, PANX1, BNIP3, FAS, RIPK1, FASLG, CASP8, FADD, BCL2L11, LEF1, SIRT1, TLR3, CD40, MLKL, SLC39A7, IPMK, TNFRSF1B, CDKN2A, TNFRSF1A, HSPA4, STUB1, OTULIN, CYLD, IDH2, TNF, BCL2, RIPK3, ID1
Column: 12967_2022_3535_MOESM2_ESM.docx-0-id
Caption: the NRG signature with 6 NRGs (FASLG, IPMK, FLT3, SLC39A7, HSP90AA1, and LEF1) (Fig. **2**)  Additional file 2: Table S2. Results of univariate regression analysis of all 43 NRG genes

Paper: PMC9306193
